Paper: PMC10807170 (part 3 of 11)
Gene lists read by software from the paper's tables and supplementary files (Rummagene). Names were converted to human gene symbols, whatever the organism studied; row order is not kept.

Column: 12864_2024_10013_MOESM2_ESM.xlsx-Endocrine_Islet_Integrated-Unnamed_50
Genes (1028): TBC1D5, COX6B1, PSMA4, PIGX, RPL39L, NOL4, CDC45, CSE1L, DYNC2I2, ITM2B, CRIP2, G6PC2, MIS18A, TMEM160, BAZ2B, NABP2, HNRNPH1, CENPK, IPO9, CENPN, USP1, ITGB1BP1, AHCY, ORC6, RIPPLY3, UBE2S, FGF14, GOT1, BUB1B, GNG5, B3GAT3, CENPX, RPL23, DONSON, BRI3BP, ECI2, NDUFB1, TXNDC17, POLA2, PTRHD1, H2AZ2, CTNNAL1, SIPA1L3, ST18, SDK1, RPL29, TMEM106C, PAXX, PCBD1, ROBO2, CPE, RPA2, RIMBP2, ZFP36, PYY, MXRA7, ALYREF, WDR62, RPL39, DBF4, NFE2L1, SLC29A4, PCBP2, MCM3, FAM111B, NCAPG2, OARD1, PRSS23, VIM, SAMD11, PNN, GOLGB1, DTL, NOP53, RBBP4, CACNA1D, DDX39A, TPI1, CALM2, ATAD2, NUP50, PDZD2, GINS2, NUTF2, HNRNPK, PNKD, RPL17, LSM3, ANP32E, TPD52, RRM1, ARL2, CEP78, KCNT2, CLCN4, IFT25, TOP2A, LOC728392, BAIAP3, GSTP1, NPTX2, RFC1, ATP6V0E1, NCAPG, RBP4, PTPRT, RPL41, CCDC167, NDUFS3, NCAPH, ANP32B, LRRTM4, SAC3D1, USP34, SRSF9, EIF5A, MYO19, HDGF, MDK, ASCL1, ARFGEF3, ACOT7, DNMT1, JMJD1C, MMP24OS, NTAN1, PGAM1, CEP152, ROBO1, MAZ, TEX30, NDUFA12, E2F1, PEMT, RALY, UCK1, POLR2L, ICMT, XRCC2, EBP, PCSK2, MSH2, MAP2, PRIM1, DCXR, WEE1, HNRNPD, LIG1, DNA2, MAL2, SYNGR4, SCGB2A1, ABCC8, SQSTM1, SCG5, ARHGAP11A, KIF2C, PSMG2, CCDC150, CDCA4, SPRYD3, TMSB4X, DSTN, HLA-B, TTC28, RHEB, TIMP1, RIMS2, RBBP8, CD63, SAE1, TTR, KIF20A, RPS27L, CDKN2D, BCAM, CYBA, GABARAP, CAMK2N2, GLO1, SORL1, WDHD1, G2E3, KNL1, H4C3, IMMP1L, PDX1, FADS1, TTK, RAC3, ENY2, CCNB1, HMGA1, ATP5ME, ANKRD17, HNRNPUL1, CCNF, HNRNPM, FANCA, FOXM1, ATP5MJ, NFAT5, HNRNPH3, DCTN3, CLASP2, MZT2B, CARHSP1, SGCD, HMGN2, DSCC1, MCM4, EEF1G, PA2G4, CDKN3, CBX1, CENPW, MSS51, SPA17, CNFN, AGT, NAA38, DEPDC1B, PRC1, NDUFB11, EGR1, MARCKSL1, MRPS26, PIMREG, ANXA2, NAP1L4, PSMC3, SLC30A8, MRPL14, CCT5, H3-3A, CCT2, NME4, CDC25C, HIGD1A, SNRNP40, NFYB, EIF4A2, NUCKS1, TPM3, NDUFB2, ERC1, BAD, STARD10, MRPL57, TMSB15A, COX17, MEA1, APOC1, TRIM2, ALDOA, FANCD2, NCAPD3, RNF8, BASP1, SYNE2, DEK, TOX, MYBL2, MCM10, ADD3, NRXN1, RAB5IF, CD320, MSH6, KCNK3, MANF, PSIP1, CIAO2A, ESCO2, RCCD1, CMIP, CDCA2, ANAPC11, PCNA, HP1BP3, RPA3, NUDT1, RBX1, MDH1, S100A6, MAGI1, SPAG5, NSD2, HLA-E, HNRNPF, POLD2, ASPH, IGFBP2, MAP7, SNRPB, SASS6, PGP, KIFC1, MYEF2, SMIM24, LSM4, PEG10, MRPS15, LSM6, CHAF1A, SLC20A1, HSPD1, RFC3, TRIR, RTKN2, DBI, LSM8, BANF1, PSRC1, FANCI, LSM7, STMN1, VBP1, NDUFS8, NEUROD1, RPL28, ZMIZ1, PFKFB2, SPDL1, MT1F, HDAC2, MCM2, LMBRD1, KIF18A, TUBG1, SCG2, ANAPC15, ZWILCH, EEF1A1, GABRB3, TTF2, ATP6V1G1, DDX11, RPS15, TIMM17B, NUDCD2, KPNB1, BARD1, HAUS8, CACYBP, SKA2, IGFBP7, PRADC1, NDUFA2, SPOCK3, FOXA1, CDC6, PPIF, LMNB2, CKAP2L, BUB1, COPS9, DUSP1, CCND3, IAPP, WDR90, REXO2, RPL5, TMEM238, TCF4, FXYD2, RRM2, REG1A, TROAP, CHEK1, CYSTM1, SSRP1, PRPSAP1, ECI1, PHGDH, ATP5F1E, SNRNP25, RPA1, DNAJC9, PTPRD, ARL6IP6, PSME2, DDX46, ZFAND3, HLA-C, CHD4, CKLF, XRCC6, FABP5, ATP5IF1, PEBP1, PTPRF, FAAP20, RNPS1, SNRPA, HES4, POP7, HSBP1, SLBP, CYCS, PLEKHJ1, RAD54L, CDCA8, HAT1, WDR83OS, NFIC, ZNF367, SCLT1, ASRGL1, CADPS, COMMD4, CDK5RAP2, CHTF18, SPC25, TCF19, COX8A, XPO1, CENPE, TM4SF4, TALDO1, MAML3, DCTPP1, NDRG1, TIMELESS, C12orf57, POLR2K, UQCC2, CMC2, PRKDC, BIRC5, CRIP1, ELP4, MSI2, CISD2, WBP11, AMBP, SMC3, BLOC1S1, PARVB, SOD2, LRBA, EMC9, AURKA, COX5A, MRPL41, IGFBPL1, MEIS2, SRSF2, LMF2, RAD51, MGST1, HNRNPU, TECR, CCNA2, EIF4G3, RPLP1, KIF1B, DHFR, SIVA1, EIF4EBP1, HNRNPA2B1, IDS, CDKN1C, NDC80, NXT1, CEP15, ZNF714, CST3, LRRC45, ELOC, NUSAP1, NUF2, PPY, ANK2, SIK3, GLRX5, CALM3, MAFB, WDR76, RAB8A, CFL1, MARCKS, IGF2BP1, SMC1A, NFATC2IP, MND1, CCDC34, HMMR, UBE2C, ATP5MF, ACTB, ATP6V0A1, MAGOHB, RPL4, RAD51C, TK1, SNRPD3, GSN, BEX2, PRR11, NOP56, RNF26, ACP1, CKB, UBE2H, MCM6, KHDRBS1, GMNN, TUBB4B, RALYL, CENPA, RPL35, TMA7, SCGN, RPS19, AP3B1, TRIM28, CCNB2, POLR3K, EIF1AX, SDF2L1, ECT2, UQCRFS1, ISG15, UHRF1, MXD3, UBE2T, CDC25A, PIN1, H1-4, NDUFA7, IGF2R, PTBP1, KIF22, FOSB, PARP2, SRP9, PTGES3, PRELID1, TMEM54, MAGI2, BUB3, MRPS6, HYI, PPM1G, KPNA2, CEP57, LRR1, CNTRL, MZT2A, VPS29, SMIM32, QPCT, CIROZ, UBL5, PNRC1, RAD51AP1, PRTFDC1, RAP1GAP2, SLC25A5, EIF5, TMSB10, HMGN1, YWHAQ, COX20, PFN1, MPC2, HDGFL3, RPP30, EEF2, RFWD3, DIAPH3, RFC5, RPS6, ITGB3BP, CASP8AP2, IER3, RBMX, PTPRN, GAS2L3, NDUFA6, CENPF, PHF19, AP2S1, CIT, DDR1, HNRNPDL, PAICS, FOXO1, H3-3B, BAALC, SLC2A4RG, ITGB1, TPGS2, PARP1, CEP55, NPAS3, DYNLL1, RBM8A, IMPA2, REEP4, CDT1, KMT2C, PAFAH1B3, MZT1, PDRG1, MKI67, GGCT, GPAA1, SHISAL2B, KCNB2, HMGB1, TMEM59, TP53I13, DACH1, DTYMK, PDK4, EXOSC9, TRAPPC5, PPIA, CDK4, CIP2A, YBX1, PTMS, HSP90AB1, RABGAP1L, CNIH4, HNRNPR, FDPS, MMS22L, RAN, FAM111A, TPX2, XRCC5, AURKB, KIF5B, CENPQ, TUBB2B, HRAS, SMC2, SGO2, KIF14, MT1X, SUB1, HEPACAM2, MACROH2A1, CKAP2, ACAT2, ATP5PF, FIBP, TUBB, SOX5, WDR54, MIS18BP1, RASSF1, PXMP2, NEFM, TMEM97, MESD, SRRM1, RORA, SERPINI1, BRCA1, ACTG1, SHCBP1, HMGB3, SUZ12, ELAVL1, DRAP1, NCAPD2, RANBP1, NRM, PPDPF, TRIP13, LSM2, SEC11A, MAD2L2, ATP5MG, RBBP7, KCNMB2, TBCA, RPL31, PLPPR5, DGCR6L, ASPM, PCLAF, YEATS4, KIF15, TPGS1, SPATS2L, GAPDH, RPS21, MCM7, PKMYT1, COMT, LRRCC1, SRSF1, ALDH7A1, KCTD12, GTSE1, UBALD2, P4HB, FANCG, RANGAP1, SCML1, HJURP, DNAJC12, POLR2J, CENPM, HMGN5, DUT, ZNF738, GLUL, CCDC18, RERE, H2AZ1, PLK1, RIF1, LDHA, RASD1, FTL, ETFRF1, EEF1E1, HELLS, CENPV, NCAPH2, HES6, MT2A, TACC3, UQCRQ, ASF1B, GINS1, RPL27A, AKT3, CYP51A1, CD82, POLD3, DSN1, DYNLT2B, DDB2, LBR, MRPS11, HSPA5, PPP1R14B, PET100, GGH, CKS2, TFDP1, RFC2, PTP4A2, CCNE2, SEPHS1, SRSF3, ILF2, SELENOM, SRSF7, PRIM2, CAMTA1, RACGAP1, BAX, CDC20, AURKAIP1, SERPINA1, B2M, RTN1, UQCRH, VTN, CIB2, SFPQ, CDK1, RFC4, IMMP2L, SEM1, RAC1, HMGXB4, C12orf75, HINT1, NUDT3, HNRNPA3, KNSTRN, ERO1B, MRPL51, MCUR1, TMPO, DEPDC1, SKA1, PMAIP1, PARPBP, CEP97, NICOL1, SPATA33, SETBP1, HIPK2, PAQR4, EZH2, CNTLN, NEFL, CKAP5, RAD23A, KNTC1, SERBP1, PRXL2A, GAMT, RPSA, VDAC3, KIF23, BRCA2, PHPT1, MGME1, QPRT, CBX3, AP1S2, HNRNPAB, MAD2L1, RNASEH2C, UBE2I, CASR, COPS3, BRD8, COX7B, ANLN, CKS1B, STOML2, TRA2B, CDC25B, DYNLT1, SPC24, TRIO, FNDC3A, LSM5, HADH, SIGMAR1, PSMC3IP, SNRPG, CENPP, PTPRG, MRPL37, HAUS1, TMEM98, LMNB1, KLHL23, MTUS1, FBXO5, U2AF1, HNRNPA0, PPP1CC, HMGN3, STK24, ATAD5, IFT22, VEGFB, BICD1, UQCR10, KIF20B, ATP9A, NPW, TMEM237, CDKN2C, HIRIP3, LSAMP, CDCA5, TMEM258, CHGB, CYB5B, CACNA2D1, DDIT4, TPPP3, LDHB, HSP90AA1, SNX5, PABPN1, ZDHHC12, CHMP2A, TMEM107, KIF11, PBK, TSPAN31, TUBA1C, TNFRSF12A, SAMD1, PTTG1, RNASEH2A, EEF1B2, POLR2H, CLSPN, H2AX, PATJ, SORBS2, NEURL1B, AUTS2, RETREG1, HACD3, CHODL, TOPBP1, E2F7, FOXP2, DCK, SRSF10, CENPH, LBH, RUNX1T1, HERPUD1, ZWINT, FEN1, UPF3B, MRPL27, NT5DC2, PPIH, ERH, SUPT16H, HNRNPA1, KRT19, FTH1, NRCAM, NEK2, SNRPE, RDX, ACYP1, SGO1, KGD4, EXOSC8, SNRPF, RPL22L1, HYOU1, RECQL4, GHRL, TPM4, FUS, TIMM10, DDT, PRDX2, PABPC1, DLGAP5, NDUFS6, PSAP, SKA3, ELAVL2, CALD1, CIRBP, MRPL11, POLE, TERF1, ARF6, PLAGL1, TSPAN1, VRK1, RPS26, DPY30, DHCR24, DHX9, PLCXD3, CCDC14, KIF4A, ACTL6A, FANCL, ENPP2, TOMM6, HES1, JPT1, BRIP1, ITGAE, HSPE1, HECTD4, C2CD4B, PTMA, IQGAP3, CCSER1, SYCE1L, IFI27L1, VGF, KCNMA1, GPC6, MEIS1, USP13, OIP5, NUCLEOLIN, H1-10, C19orf53, CBX5, RMI2, UBE2M, SNRPD1, SMS, SHMT2, MIF, RAD21, MYL6B, CCP110, ANKS1B, NUDT15, TYMS, ANKRD12, RBFOX2, DNAJB1, MICOS10, HMGB2, CNPY3, PRR4, ARL6IP1, MELK, CSRP2, MCM5, TPRKB, IDH2, SET, SMC4, BBLN, SLC1A4, ZNF395, C9orf40, CDCA3, CNIH2, CDC42BPA, PDIA6, RHNO1, CCDC74A, ATP5F1D, CENPU, RAB24, DEPP1, IPO5, RNASEH2B, GCHFR, MTHFD2, NASP, TUBA1B, COX7A1, POC1A

Column: 12864_2024_10013_MOESM2_ESM.xlsx-Endocrine_Islet_Integrated-Unnamed_57
Genes (1996): TFF3, ZNHIT1, EWSR1, MAPK1, RAB15, SUMO4, CADM1, PGM2L1, MCF2L, FZD3, ZNF593, TBC1D9, PCMT1, ETV1, PLCE1, BCCIP, DNAJB14, GMFB, PCBP4, BORCS7, BAZ2B, ATP5ME, ARX, RUNDC3A, CSNK1E, CELF4, ORMDL3, ZNF711, GDF11, FIBP, TM9SF3, SAFB2, PDXDC1, CHST9, EIF5A, HNRNPC, PSPH, ATP6AP1, GCLC, CCT7, TPI1, SET, PGAP4, B4GALT5, KHDC4, ZDHHC14, DPYSL5, FOXN3, MPZL1, SETD5, PGD, PSMB5, SCD5, GC, C5orf15, MRPL41, SAFB, ISG15, WRNIP1, ITM2B, TSPAN2, NFATC2IP, APOA1, FBXL15, UBE2G1, MAST4, ATOSA, NAXD, CD63, PHIP, PLXNC1, CACFD1, HACD2, COX6B1, TAGLN3, OLFML3, CASD1, CBX1, SCG3, PGP, PFKM, RBM42, ELAPOR1, PKN1, MGLL, FAM222B, SC5D, HNRNPD, PLPPR2, PLAGL1, ITGB1, RBX1, MAP3K2, CLU, BOD1L1, ENAH, DBNDD1, CDK5R2, STMN3, UGT2B7, HSPA4, TPGS1, CHCHD2, PKP4, NUCLEOLIN, COXFA4L3, ROBO2, HAPSTR1, EIF2S2, USP47, ROMO1, FXYD6, ARFGEF3, MYL6B, SPATA13, RHOU, GALNT1, RASD1, DCAF7, GPX3, RBP4, PTPRN2, MDGA1, MTREX, SLC33A2, RCAN3, SYNJ2, CLCN4, NECTIN1, HACD3, HTATSF1, INPPL1, CDH2, FOXP2, SLIRP, NPTX2, UROS, MAN1A1, MBNL2, TCEAL4, RAB5IF, CCNL1, ACTR1A, PPP1CC, HDAC1, RNF220, DNALI1, KIF3A, CCNL2, PLOD2, MIGA1, CISD1, S100A10, APLP2, PARVB, RFXANK, SOX4, DYNC1H1, WDR13, SVBP, TMEM245, RANBP2, LRRN3, C2orf69, CCDC186, FBXW7, CAND1, RPS6KA6, LRRTM4, LSS, SSU72, AP2A2, MAZ, THSD4, ZBTB7C, SHISA5, DICER1, LARP1, ITM2C, KLHL36, COTL1, EPHB2, UQCR11, TPST2, DDX27, TBC1D1, KRT8, DYRK1B, ATP5MC2, SOX2, ELAVL1, ZNF518A, IFT22, ACTG1, YWHAZ, SLC25A13, PANK3, OTUB1, AOPEP, AP1B1, INTS11, RNF187, CFAP298, SLC25A46, PXDN, TMTC1, MSL1, EPM2AIP1, TIAM1, NPEPPS, AGPAT2, ALKBH5, SGPL1, RPL13A, LAMB1, RAMP1, MAP2K2, TMEM181, ATF6B, SEC11C, SRP14, PPIA, CHGA, PARP9, ATP1B3, MDM4, SMARCC1, AMBP, AP1G2, CPNE1, NDN, CTBP2, NOP10, GTF2F1, DUSP23, ZDHHC20, SLC25A1, UBXN1, CLINT1, NDUFB2, ELAVL2, C19orf53, MSI2, CBX5, CUL4B, ATG4B, NFIC, PITPNC1, TSPAN13, DPM3, PSMC4, RPSA2, ANKRD11, MGAT4B, TMCC3, ATP2A2, KIF9, USP9Y, TMEM63B, BASP1, RNF208, MAPKAPK2, STARD10, CAMK2B, SARAF, GRK3, CXXC5, UTP11, HEXB, KDM1A, SMARCC2, DSP, HTRA1, PCYOX1, VSTM2A, IPO9, MPC1, SPG7, NCBP3, SELENOW, CETN2, PFKP, MIMS2, RBM3, USH1C, CELF3, ACTR2, ACTR3, PAFAH1B3, TOGARAM1, ZFAND5, IGFBP3, TM9SF2, ADRA2A, LONP2, MTF2, PFN1, SPRED3, SCN3B, ABCA5, TACC2, PSMD11, ATP5MC1, PLXNA2, RNF34, TFDP2, KLHL9, CDK2AP1, HSP90AA1, KIF5B, CALB2, NPAS3, ARPP19, CCAR1, JUND, NFKB1, NDUFA3, TMEM256, PARM1, PDZRN3, IVD, ATP6V1A, FSTL4, COX7B, ACTB, ATRAID, SMIM24, CDHR3, ATP5F1D, ANKRD36, MRPS11, EDF1, TPH1, NDRG4, TERF1, GPI, GOLM1, PSMD7, RPL7L1, PSMD4, NREP, MAPRE3, ATCAY, VPS28, PNN, UBE2L3, CHD3, MVD, MRPS21, MTMR9, CD99, PRPS2, UBE2Z, KIF21A, SPP1, CNTNAP2, DNAJC10, TAOK1, ZNF207, PALM2AKAP2, FDFT1, PRKAR1B, PILRB, ETS2, TOMM6, COX6A1, ANP32B, RETREG1, ATP5F1B, CANX, TOP1, CACNB3, RNASEH2C, PAWR, LIMCH1, BAG6, MYEF2, MCL1, NECAP1, ZMAT2, PITPNB, ASB9, PTBP3, IGF2BP1, MAP2K6, TTC14, GRIA3, COX7A1, TMEM160, A1CF, AFDN, TMEM86B, ROBO1, CADM2, MSS51, ANP32A, SHISAL2B, AGT, RIC3, HES6, SERF1A, MAL2, TOMM5, CTNND2, INS, TMOD1, PTP4A2, CARHSP1, BBLN, RNF20, SERP2, SUZ12, TOMM7, RDX, NAPB, MOB4, RDH10, HDGFL3, MARCHF8, CFDP1, PRP4K, ARHGDIA, HSPA1A, ANAPC5, FAM32A, KDELR1, ATP6V1F, SRSF6, MAP7D1, SRRM2, KIF1A, BZW2, H3-3A, UBA1, SERGEF, ISL1, SUPT6H, FBXW5, IFI6, TSPYL4, TPR, CHCHD1, CCT2, APRT, VCAN, C5orf24, TNPO1, ZNF326, PCDHB2, EIF2AK2, FBXW11, CRISPLD1, COQ10A, RBBP4, UBALD2, NONO, MAGI2, RDH12, RPS6KA2, CPEB4, KPNA2, IRF2BP2, CASZ1, FNIP2, EEF1G, LMO2, BSG, NRDC, NCOR1, ADAMTS9, ERRFI1, ARMC1, RHOBTB3, HNRNPA2B1, FLOT1, PDK3, RNF5, GABBR2, ZNF316, DFFA, TUBA1A, POR, GADD45G, STRN4, UBL3, HNRNPDL, GEMIN7, PDGFA, APOH, TCAF1, LRRC75A, AGPAT1, UQCRB, TDG, TLCD3B, TRIR, LOC728392, NAGK, TUSC3, CTBP1, KIF5C, ASS1, CNTN4, DDA1, ITSN1, OSBPL6, CDC42SE1, AACS, UQCC3, SMIM32, PSME4, SMAP2, SOD2, EIF2B4, COL5A2, PPM1G, GALNT8, TRIOBP, MME, FKBP1B, ZNF503, TMA7, ARFGAP2, ATP5F1A, MTLN, PLPBP, STMN2, LAMTOR2, NAIP, POMP, CD200, KIFBP, ANAPC11, SRGAP3, SOX11, SRSF9, ZNF358, CPT1C, EIF1AX, RPL13, REG1B, COPB1, POMGNT2, SMARCD1, MXD4, WDR18, CRMP1, P4HTM, FAAP20, SCD, FAP, PDCD4, AP3D1, TPRG1L, SGSM2, UBE2QL1, DYRK2, CD81, SCAMP5, HNRNPM, PARP6, SESN3, FKBP2, YKT6, GADD45GIP1, GDAP1, PCNX2, DVL3, APPL1, UBFD1, GNG4, CBLN1, MAB21L4, CNPY2, RNPS1, TUG1, SCG5, TAF13, SDK1, SPATA20, PGAP1, GOT2, MLF1, UPF3A, ARHGEF2, SMARCA4, MACROH2A1, TMED8, RAB18, OCIAD2, BPTF, NKAPD1, DDX5, LIN7A, CLOCK, TUNAR, ANKRD46, MIF, TMED10, NCKAP5, ARGLU1, CHMP3, ACTN1, CHD8, HSPB1, NRIP1, MRPS34, LY6E, SST, PREPL, TMEM33, LIN7C, MICAL2, SCGB2A1, PLEKHO1, ARL2, CELF1, CAPN1, ITPR2, UBC, SPCS1, CFAP65, HLA-A, FAM234A, LCORL, LRATD2, PURA, TSPAN7, PHC2, SEMA3A, PTMS, ARID3A, SPATC1L, CHD1, SSRP1, MAP2, DDX46, DNAJC7, PAXX, KDM5B, RPL37, SUPT5H, ALKBH7, SDC4, CMTM3, FABP5, INTS6, DCTN4, KCNK17, FKBP8, PCDH7, DIPK2A, RTL8A, KCNH6, FAM174B, RSRP1, RNMT, ROCK1, TNRC6B, HIPK2, PDLIM7, USP22, N4BP2, BEX3, RAB11A, PRDX4, GALT, GPATCH4, FLYWCH2, PNMA1, TPM1, RPS29, RHEB, SERPINI1, NCAM1, RPL28, SLC25A3, RAB6B, TMEM176B, TTYH3, PGAM1, CCDC174, MSRB1, CYB5A, SLC30A8, POLD2, STARD7, PDE4D, RPS3, SEPHS2, CS, PCNX4, WWOX, C1QL1, HES1, CCDC126, RAB5B, ABHD2, CNOT7, ARHGAP24, PBX1, STRBP, RBP1, VMP1, CAMSAP3, SON, ACIN1, WNK2, GLRX5, WNK1, H1-10, DYNC1LI2, RDH11, RYBP, EFHC1, DKK3, STXBP5L, PLD5, NSD1, COX5A, UBR4, POLR2H, SLC38A1, NAP1L1, EIF3A, HAGH, DAP, GOLGB1, FKBP1A, TOX3, BANF1, TMX4, YPEL5, CNIH2, ATP6V0A1, HSPA8, PPM1A, GRB2, PLCXD3, DBNL, EAF1, AFF3, SPG21, LNPEP, TRIM2, ARID4B, EPB41L1, KPNB1, TPPP3, DYNLT1, MRPL52, ARPC2, INSM1, ERICH1, CAPZA1, RPL5, UBALD1, GCG, ATP5MF, TENT5A, CD55, SIX2, RBBP6, TP53I3, KLF13, BRK1, TARS1, HDAC2, R3HCC1, RPSA, GNS, H2AC6, METTL26, SHANK2, ZC3H14, ALDH1A1, CORO1B, ADCY1, ILF3, SRD5A1, PRKAR2A, EXOC7, PSMD2, U2SURP, VGF, GBA2, CSNK2B, PRDM16, CTSL, HIPK3, HIF1A, PAIP1, TCF25, FGF14, NKX6-1, LRRN2, AZIN1, SLC44A1, CITED2, SPIN1, APBB1, HNRNPUL2, UBE2R2, ERO1B, RPS17, JTB, HMGCS1, HMGB1, EPN1, MCOLN3, VPS26B, CIZ1, ZNF467, PSMA7, STIM2, FTH1, ANXA6, SELENOI, ATP1B2, EXOSC4, FBXO3, FKBP9, POLR2L, PCBP1, PPP2R1A, BRD2, MZT2A, ATP2B1, ZNF638, OTUD5, LASP1, VPS35, SCOC, ASCL1, MARCHF6, UFC1, TLE3, PDIA3, FYTTD1, RPS28, TNFRSF12A, HLA-C, DHX9, SRSF11, RGS12, GNAI2, PGK1, PATJ, APLP1, CHST1, PAX6, ATP6V0E2, VAMP2, EXOC5, EHMT2, VPS41, MRPS26, JAK1, HMGCR, GNG10, JARID2, GPBAR1, TGFBR1, NNT, MRPL14, DNAJA1, GSTO1, DDB1, CHGB, NASP, IPO13, CTDNEP1, UFD1, PLP2, ADAR, BZW1, NBEAL2, MAP1B, LMX1B, ADGRL1, PJA2, PHF23, SYAP1, WSB1, KPNA5, PBXIP1, BTG1, PPP1R1A, KPNA6, MORF4L1, NTM, RIN2, FAM120A, PFN2, USP11, EMC10, CYSTM1, VPS36, ZC3H13, SLC8A1, TMEM190, PRSS1, IGF2R, ATP6V0D1, NIN, RPL39, ETFRF1, AGPAT5, ELOVL5, MAP4K4, CTNNBIP1, CXXC4, GIPR, MRPL28, ERP29, TMEM184B, BRD4, ACAA1, PODXL2, WBP4, ARF3, ITPR3, ATP13A3, ASPNAT, PABPC4, NPM2, RPL17, ANKRD12, CBLN2, NOP56, GRIPAP1, MSRA, DEPP1, AMIGO2, GDI1, CMIP, PSMF1, PTOV1, XRCC5, RTN4, GSTM3, AKT2, STAC, TERF2IP, CTSZ, TIMM13, EPB41L3, BAD, KIF5A, G3BP2, TMEM74B, GRIA4, CD24, CKB, PNISR, NDUFA2, NUDT3, H2BC21, OXA1L, DUSP18, CD82, KRT18, CACNB2, COL4A2, CCSER1, PAPSS2, C2CD4B, MIDN, ANKRD36C, MGST3, S100A11, SRM, NDUFV2, ANGPT2, STEAP2, ERBB3, TSSC4, ATP1A1, SLC38A2, RAB1B, COPS9, S100A13, SFT2D2, KTN1, NOVA1, PHF14, PDCD6IP, CAST, SNRPN, CCDC91, C1orf122, TP53INP2, UBE2S, MTHFS, PLPPR1, SMIM5, NAT14, PKIB, UBE3C, SERBP1, ALG2, CXADR, RBM4, RHBDD2, TUBB2B, MARCKS, GLUD1, PLPPR5, PRAG1, TMEFF2, IGF2, PPP1CA, FLVCR1, MYG1, RGS4, TMEM183A, MAPK3, RUFY3, SMIM30, HYCC1, PRRC2B, SSB, TBCA, RBM25, TRIP12, YWHAB, STAG2, ANKRD26, DYNLL2, SPAG16, HNRNPK, GPC6, POLR1D, EIF4G2, DUSP8, TSPAN5, TRIM24, PTPRN, SPPL3, ERICH3, SSR2, IMPDH1, MAPK8IP1, PEMT, RBM26, LOXL4, CLPTM1L, RAB3D, RNF181, PPP1R17, LDOC1, MAP1LC3A, GCH1, GNA11, ZRANB1, GAPDH, CCDC69, NIPSNAP2, GNG3, STX3, STMN4, YWHAE, EPHX1, CNIH1, SOX9, SOAT1, SV2A, BSCL2, MRPL57, PCSK1, RAC1, GTF2I, ATP5MK, SSBP4, DAAM1, GPATCH2L, CDC42, CDC37, PKM, HNRNPU, IWS1, EXOSC6, TMEM37, MYDGF, THOC2, ONECUT2, DDX17, UBE3A, DDX3Y, COQ4, SREK1, PPDPF, RPS26, GLUL, CBX6, HNRNPA0, EGFL7, ATF7IP, PCP4, STMN1, ZNF148, RTL8C, RNF7, SPAG9, RAB3C, PBX2, RASA4, RABGAP1, KMT5B, SYNGR4, JPT2, HNRNPH1, ILK, CCNY, LYPLA1, NAA38, CYP51A1, C14orf132, GABRB3, CSDE1, TRO, PRKAR1A, IQSEC1, SNF8, RBM17, EIF4G1, LENG8, MRPL12, GNB2, TAX1BP1, VAT1, LLGL2, FGFR4, NCBP2AS2, HNF4A, PROM1, BTF3L4, TM7SF2, METTL9, BRINP3, FKBP11, MT1X, ASCL2, H1-0, SAT2, PIP5K1B, MSANTD4, QPRT, NIPSNAP1, FAM162B, MIEN1, FADS2, KHK, C21orf58, KDM5C, ABCA3, TIA1, PAX4, KCNJ3, WDR1, RPS19, ADH5, NUFIP2, ENC1, SESTD1, LYPLA2, RPL35, AP2M1, ARHGAP18, COX14, KDM6B, NACA2, BCAS4, DHCR24, SSTR2, ARHGEF40, RGS2, SNRNP70, DCTN5, GNB1, YPEL2, ATRX, PPP6R1, AGO2, NKTR, BORCS8, PARP1, CCS, CLTA, CGNL1, POLR2M, GAREM1, TXNDC17, ST6GAL1, NDUFB11, PCM1, PUF60, NHERF1, MBTPS1, PLS3, MLLT11, SORD, SPHK2, NELL1, WASHC3, SNRNP200, PCBP2, EIF4A1, AASDHPPT, REEP1, NAA10, ZNF395, TNPO2, ELP4, SCAF11, ZFP90, SLCO3A1, EID1, SF3B1, DYNLRB1, INHBA, DDX3X, LSM10, GNAQ, GMPR, C18orf32, WDR6, APOC3, RBM8A, PLK2, SIL1, ISYNA1, NBR1, CAPZA2, EDN3, C1QTNF4, AMER3, UBE2K, MAGED1, AP1M1, SF1, NFATC2, SLC39A14, APOE, CAPRIN1, NRAS, ATP5F1E, MARCHF9, PGF, MESP1, MAFA, BTG2, EIF5, GLP1R, FTCD, RPGR, SSTR1, KCNMB2, SDF2L1, SYNE4, HSPBP1, ZNF431, RPL36, NSD3, APC, VIL1, WDR82, TMEM98, ZNF703, SYT13, SPINT1, PROX1, VEGFB, TM4SF4, ATP2A3, YWHAQ, NPY1R, RPL22L1, LGALS2, RABL6, PCNT, DDIT4, NARS1, NBDY, BRD3, ARF6, IGF2BP2, SLC12A7, RBMX, CLIP3, RPLP2, SNU13, INA, EIF6, NEUROD1, GNAO1, DUSP16, BRI3, PLEKHA1, SLITRK1, SLC26A6, AURKAIP1, GRK2, NDUFA7, CYFIP2, MPP1, RPS15, DPP4, USP7, FAM50A, TP53INP1, MARVELD2, ZFTRAF1, PPP1R15B, ADH6, IRS2, CXCL14, AP2B1, SPOCK1, TPD52, CAMK2N1, BDP1, AKR7A2, LMX1A, RGP1, GJB1, FRY, EZR, RHPN1, TIMP1, NUDC, SHOC2, ASPH, ERLN, SCAND1, ALDOA, SELENBP1, GCC2, NDUFA11, ZC3HAV1, TOP2B, MFSD6, TRIM44, SYT6, GNG5, GPAT4, CD74, SPTBN1, CLSTN2, KCNN3, MICOS13, COPA, SLC25A5, ZNF264, RAB3B, PLAAT3, LIMD2, RPL10, CACYBP, EVA1B, TMEM132A, COBLL1, TTC5, SEPTIN11, PHTF2, RETREG3, TENM3, ELOVL4, AGPAT4, NR2F6, CNOT1, KLHDC10, TNKS2, PTEN, NUDT16L1, ACSF2, HCFC1R1, DGKH, NUPR2, UCP2, GOLGA7, FUS, PRPF40A, NSF, PWWP3A, SPINT2, PRKACA, DDC, EVL, POTEE, MSMO1, PPP4C, NDUFS8, SERINC1, HECTD1, REG1A, SPTSSB, KMT2E, SPEN, H2AC25, BAZ1B, PAK2, QPCT, PSD, SELENOP, UCHL1, NME1, RASGRP1, SUGP2, CCNI, ARPP21, PIH1D1, GABARAP, ACTR1B, AQP3, GPHN, NECTIN2, EIF3B, DDX21, NDUFS6, GLG1, SERINC2, DPCD, CCKBR, EPCAM, CFL1, SMARCA1, RAP2A, DCAF16, BIN1, MAT2A, PRSS23, GCHFR, PABPC1, MAVS, DNAJC2, STAT1, ACAP3, CTTN, SDK2, CDC42BPA, PTPA, NAV1, CNOT9, KLC1, LCOR, VAV2, TUBB, DYNC1I1, ZNF428, CBX3, NOL4L, SENP6, MEIS2, DSC2, ARL10, GNB5, IK, RPL41, AHDC1, GPC3, JPH4, PDZD2, HMGA1, LAPTM4A, WFS1, HSD17B10, HADH, CCDC167, NAP1L3, HNRNPR, FBRSL1, NDUFS3, LPCAT4, COA4, ANXA2, SLC18A1, IRF2BPL, BPNT2, SYP, RPS16, MAPK8IP2, CCDC50, TDP2, PPP2CA, PPP4R2, SRPRA, SLC29A1, RGS17, KLHDC8B, SERF2, UBE2V1, CELF2, ACVR1B, ZNF827, CSRP1, HEXIM1, ODF2L, BABAM1, HNRNPH2, ZMYM2, G6PC2, GLYCTK, ISCA1, BCAT2, PLA2G12A, MYL6, RMND5A, COX6C, TIMM8B, DCTN1, EIF4E2, UBA52, HP1BP3, FEV, ARMCX3, TLE5, ARHGAP6, PRKCH, PLCB4, CNGA3, NENF, GTF3C1, PITHD1, LRPAP1, KCTD12, DCTN3, CAMTA1, TRIM28, DYNC1I2, ARL5B, DEF8, SERPINE2, ILRUN, CCDC88A, CDIPT, CLMP, SPINK1, ENO2, RPL18, TCEAL2, KIDINS220, PRPF38B, NOSIP, SRRM1, KCNS3, TMSB10, HSD17B14, VDAC1, GOPC, LAMTOR4, YWHAG, WDR83OS, PDIA6, IER3, SFPQ, CLTC, NBL1, RPL29, RPL9, PERP, RAD23B, FXYD3, MAP9, ELOB, FNBP1L, SEPTIN6, SERINC3, BAALC, RBM5, UQCR10, HSPH1, CCT6A, MAGED2, NUCB2, TMBIM4, FADS1, METAP2, TMX1, MYO6, LRRFIP1, FASN, GSN, NARF, CLPS, KIFAP3, SLC7A2, HUWE1, SIDT2, DMAP1, RPS6, RAB27A, LRP12, POLR2G, OGA, MROH1, S100A6, WAC, RBM39, EIF3J, SERPINA1, THAP11, CTXN1, PABPN1, FOSB, RALBP1, MMUT, CIB1, YME1L1, PCBD1, APOOL, UBE2Q1, MRPL20, FDPS, DPP7, MTMR6, CYB5R2, STOX2, LZTR1, PIANP, IMMT, BTBD3, MT2A, IREB2, KHDRBS3, CRH, ATP5IF1, RGL2, MIB1, ABLIM1, ZNRF1, PALLD, FBXO21, BUB3, STK25, IDH1, CPE, RPS4X, GDAP1L1, REC8, C2CD4A, DPYSL2, RPS27, CCT3, SYT17, ATXN7L3B, NNAT, TXLNA, ZCCHC3, BCL2L1, SSR4, YBX1, NRXN2, N4BP2L2, NUTF2, RTN1, FEM1B, CTNND1, BUD31, RSF1, CLSTN3, MYO3A, PROC, C6orf141, RAB3A, QDPR, AP5M1, LYRM2, CHRNB2, HID1, CHID1, PRRC2C, CYB5R3, ADCY2, VCP, NDUFV3, MGAT4A, MT1F, APOC1, ACLY, BNIP3, SCN3A, PSAP, PGLS, PLEKHA5, TMEM53, TMED3, PKIA, NACAD, TCEA1, NPC2, AKAP9, SIM1, KRTCAP2, SPTBN4, EIF3G, APEX1, NDUFB7, NME2, CAPNS1, IER3IP1, HLA-B, CD59, TTLL7, ALDH2, AP2S1, TAGLN2, SYT11, MAP1A, MYO5A, SRSF2, B2M, CIAO2B, ARL8A, MARCKSL1, CCDC85B, USP8, RET, POU2F2, FMNL2, PKDCC, DBN1, UQCRC1, YY1, ERI3, TBCB, SPTAN1, SH3BGRL3, SKIL, SLC18B1, MAPK6, PPP1CB, NKX2-2, SLC39A9, WIPI2, RABIF, SEPTIN7, GNAS, DDX42, GAD2, SELENON, CEP290, CLTB, PPY, ARPC5, KLHL42, GNG2, TEAD1, GAP43, ETNK1, IST1, UBE2W, EDARADD, UQCRH, POLR2B, EMB, RPS13, MPST, ENHO, PHKB, BLMH, COX5B, GRIA2, AKAP12, PRODH2, MAPK1IP1L, YTHDF2, PAPSS1, SYT14, DHX36, PAF1, SYNE2, RGMA, UBE2G2, SREBF2, ZNF24, PDK4, MEIS1, DNAJC12, STC1, PCDH17, DPF2, U2AF1, FOXA2, KDM5A, ADD1, RUNX1T1, SQLE, PEG10, CRYBA2, KHDRBS1, RAB26, USP5, ASTN2, SAT1, PON2, MOSPD2, CTNNB1, NFASC, NPTN, FOXA1, PAFAH1B2, GPC4, AKT1, WASL, ATP9A, ARPC4, ANKS1B, REEP2, NT5C3B, ATP6V1B2, SMAD2, PLCL1, GXYLT2, BMERB1, CDV3, CHMP1A, METRN, CCDC28B, WDR11, AAK1, ATP5MJ, MAP6, PPIB, APP, GRAMD1A, SORCS1, CASR, MLLT3, SEPTIN9, CTDSPL, PIN1, NECTIN3, KATNAL1, DENR, IMMP2L, LUC7L3, ISOC2, VWA5B2, NDUFS7, CYRIB, UBB, RPS12, DYNLL1, DUSP1, ACOX1, ZKSCAN1, POLR2F, PXN, SF3B2, STT3B, ISCU, DSG2, ZFHX3, MMP24OS, PLEKHB2, KIF3C, PCGF3, FXYD5, RPP21, HNRNPA3, SPATS2L, ATOX1, FARP1, TTC3, TRIM33, ABCF1, RTF1, FAXDC2, SYMPK, SMAD5, BCAR3, IGFBP5, DNAJC5, COXFA4, NR3C1, PPP1R12A, C22orf42, TRAPPC5, PLEKHB1, MORF4L2, SMC2, TRA2B, PCSK2, PAK3, ETFB, LDHB, TBL1X, GPS1, RIMBP2, WSB2, FKBP10, ST6GALNAC5, IGFBP7, DHX30, DCX, ADAMTS5, B3GAT1, PTP4A3, ID2, REX1BD, OAZ2, ANXA11, S100A16, IFI27L2, SLC29A4, PDLIM2, TSPYL1, SRSF10, CAP1, SEC61B, FKBP3, HDGF, REV3L, PUM1, PCSK7, PLXNA3, TRAF4, MCUB, ESF1, PLEKHA6, MNX1, DCAF5, ARVCF, PLAC8, SURF4, RASSF6, CCT5, FAM219A, GCNT2, ZNF706, SLC25A36, PLXNB1, MANEAL, SHC2, RCAN1, MAPK12, COMMD6, CST3, EIF5B, AKAP11, NLRP1, MTSS1, SEM1, GLS, BACE1, SSBP3, PSMD1, RB1CC1, ZC3H15, UBE2M, MRFAP1, NAA60, SOX6, CAMK1D, SCARB2, RC3H2, COX8A, RPL18A, JPT1, RPS6KA3, FAM89B, RPS5, RAB25, CCDC112, IRGQ, INHBB, HOPX, FAM219B, IAPP, SH3YL1, FZD1, POLR2I, CAPZB, PLEKHJ1, TENT5C, RPS9, ANKS4B, ARID1A, LSM8, RPAIN, NISCH, AZI2, JUP, TTR, RNF213, ARHGAP5, NAA20, VKORC1, ARNT2, KCNK16, RELL1, FOCAD, NDUFB1, MID1IP1, GNAI3
